Source: Rummagene, which extracts columns of genes from supplementary tables. Genes are given as human symbols even where the study used another organism, and not in the table's order.

Genes (5): ACTB, CCL2, CXCL8, GAPDH, IL6
Column: ADVS-9999-e78392-s001.docx-3-Gene_Name

Paper: PMC13696783
